Paper: PMC11057119
Gene lists read by software from the paper's tables and supplementary files (Rummagene). Names were converted to human gene symbols, whatever the organism studied; row order is not kept.

Column: 12864_2024_10334_MOESM1_ESM.xlsx-TableS6-74genes-Unnamed_3
Genes (73): ACSM1 ALK ANO1 ARHGEF12 ARL13B ASIP ATXN7 BANK1 BRAF CALCRL CCR9 CHN1 COG2 CWH43 DENND1A DLG1 DNAJC16 DSTYK ENOSF1 ENOX1 FAM222B FTO GALNT14 GFI1 GPC5 GPCPD1 GRM8 HOXC13 ICOS ITPR2 KHDRBS2 KIF1B LDLRAD4 LPP MAPK14 MAPRE3 MDGA2 MMS19 MSI2 MTPAP NOC3L NOVA2 NPAS3 PAFAH1B2 PAK5 PDGFRA PLCB1 PPCS PREX2 PRICKLE2 PRKG1 RBBP5 SCN7A SLC2A2 SLC35F6 SMOX SREBF1 STARD10 STK32B STX2 SUGT1 TAF3 TBC1D12 TCTN3 TFEC TP53BP1 TRPV1 TTN TUT4 USH2A USP2 UVRAG WDR75
